Paper: PMC4780240
Source: Rummagene, which extracts columns of genes from supplementary tables. Genes are given as human symbols even where the study used another organism, and not in the table's order.

Column: tr-32-035.nxml--Protein
Caption: evidence is accumulating to indicate that autophagy is regulated by the cycle of acetylation/deacetylation. **Table 1**  Summary of autophagy related proteins regulated by acetylation/deacetylationULK1ATG3, ATG5, ATG7ATG12LC3BECN1FOXO1, FOXO3MFN2TubulinHsp70
Genes (5): ULK1, BECN1, MFN2, ATG12, MAP1LC3A
